Paper: PMC12884774
Gene lists read by software from the paper's tables and supplementary files (Rummagene). Names were converted to human gene symbols, whatever the organism studied; row order is not kept.

Column: ADVS-13-e09524-s004.xlsx-Table_S6-Table_S6_List_of_antibody_catalog_numbers
Genes (13): CD24, CD44, CD63, EPCAM, FTO, GAPDH, HES1, NOTCH1, PECAM1, PTPRC, RBPJ, SPARC, YTHDF2

Column: ADVS-13-e09524-s004.xlsx-Table_S7-Table_S7_List_of_qRT-PCR_primer_sequences
Genes (16): CD24, CD44, CDH5, CLDN5, FTO, GAPDH, HCFC1, HES1, NOTCH1, OCLN, RBPJ, SPARC, THAP11, TJP1, YTHDF2, ZNF143
